Paper: PMC7054337
Source: Rummagene, which extracts columns of genes from supplementary tables. Genes are given as human symbols even where the study used another organism, and not in the table's order.

Column: 41419_2020_2345_MOESM6_ESM.docx-0-Gene
Caption: RT-qPCR was performed as previously described22. The primers used are shown in Supplementary Table **1**  Supplementary Table 1
Genes (13): EPHB4, ECE1, TGFBR2, HIF1A, SOD2, CDH2, SOX9, VIM, FSTL1, RELA, JAG1, TGFB1, GAPDH
